Paper: PMC12412258
Gene lists read by software from the paper's tables and supplementary files (Rummagene). Names were converted to human gene symbols, whatever the organism studied; row order is not kept.

Column: fpls-16-1659004.nxml-Table_1-Treatment; fpls-16-1659004.nxml-Table_3-Treatment; fpls-16-1659004.nxml-Table_4-Treatment; fpls-16-1659004.nxml-Table_5-Treatments
Genes (8): ASPN BTNL2 FRZB HLA-DRB1 KRAS LZTR1 MATN3 PTPN11
